Paper: PMC6339879
Source: Rummagene, which extracts columns of genes from supplementary tables. Genes are given as human symbols even where the study used another organism, and not in the table's order.

Column: Table_5.xlsx-S_Table_5a-Unnamed_11
Caption: disrupted canonical 3′ SS (∼2.2 folds, p < 1.33E-19, Figure 4A, and Supplementary Table **S5a**)  GGG-harboring 3′ SS between the −15 and −3 positions in cancer samples or cell lines. (A) in SF3B1 mutant samples. (B) in U2AF35 mutants  Click here for additional data file
Genes (51): HLA-F, TCEA2, GGCX, SGSM2, CITED1, E2F4, ZNF862, PARP2, ATP2A3, CUL9, AARS1, GPX8, ACD, TMEM218, PCNX3, GPX1, TMEM39A, TUBGCP4, EIF4A2, NOP2, LGR5, CCDC74A, DZIP3, ZNF76, PEX5, NDUFV1, SF3A2, IDUA, FYN, SCAF1, RNH1, MAN2A2, SGSH, TSPAN14, ZNF428, FMNL1, PLXNA3, UPF3B, CHTF18, RABEP1, HNRNPH1, VEGFB, PLEKHM1, CAPN8, ELP2, RPL9, CYB561, DTNBP1, HYI, POLR1E, APPL2

Column: Table_5.xlsx-S_Table_5b-Unnamed_2
Genes (108): CTNND1, SPIRE1, IRAK1BP1, PCNX2, ZNF669, LRRC23, SPIN3, SUN2, PLXNA3, RPS28, VMA22, BECN1, PXMP2, BANF1, DTNBP1, WDR59, CHEK1, RAB11FIP2, GALE, CC2D1B, ATR, CPLANE1, PLSCR3, PSPH, KRI1, ZNHIT6, TTC14, CDK17, WDR27, ZNF692, TMCO4, ZFC3H1, CDC42BPA, CUL9, WDR62, RAI1, PIP4K2C, LEPROT, MPDZ, CD53, ASPM, MBNL1, DEDD2, FOSL1, ALDH3A1, ARHGEF17, HS6ST2, ACLY, SMG7, ALDH3A2, TRMT2B, CNDP2, ZSCAN32, MYO5A, TCIRG1, NCOA6, ASXL2, TRIM65, NUBPL, REV1, ARFIP2, ALX1, CTNS, PPARD, CEP295, ST6GALNAC4, UBXN11, CNTNAP1, EYA4, RECQL5, TUBGCP4, LRRFIP1, NFIC, MPV17L, MFSD12, TWIST1, COL7A1, ITGB1, CELF1, NUP54, RNH1, SZT2, CLIP2, SPPL2A, SLC16A5, KRIT1, HLA-E, ESYT2, SYMPK, DHX35, SORL1, TRIM11, CELSR3, SECISBP2L, IQSEC1, FNTA, TBC1D8, HECTD3, DENND4B, PCNT, PICALM, EFCAB7, PER3, TEPSIN, TTC19, USP20, HNRNPR, PILRB
